Paper: PMC13518926
Source: Rummagene, which extracts columns of genes from supplementary tables. Genes are given as human symbols even where the study used another organism, and not in the table's order.

Column: 41467_2026_77144_MOESM13_ESM.xlsx-Supplementary_Figure_11-Supplementary_Figure_11
Genes (25): APLF, XRCC1, POLB, PNKP, RNASEH2A, IFFO1, RNASEH2C, RPA2, RPA1, PAXX, WRN, PARP2, POLM, HELQ, EXO1, DNA2, POLL, APTX, RNASEH2B, HMCES, ERCC6L2, XRCC4, CYREN, RPA3, BLM
